Paper: PMC7244147
Source: Rummagene, which extracts columns of genes from supplementary tables. Genes are given as human symbols even where the study used another organism, and not in the table's order.

Column: pone.0233461.s003.xlsx-Germline_Homoplasmic_Mutations-Unnamed_2
Caption: per patient. Among the germline mutations identified, 632 (83.9%) were homoplasmic single nucleotide variants (**S3 Table**)  Germline homoplasmic mutations with pathogenicity and functional predictions.(XLSX)  Click here for additional data file
Genes (17): MT-ATP6, MT-ATP8, MT-CO1, MT-CO2, MT-CO3, MT-ND1, MT-ND2, MT-ND3, MT-ND4, MT-ND4L, MT-ND5, MT-ND6, NR4A2, TF, TG, TKT, TNFSF10

Column: pone.0233461.s002.xlsx-Extracted_Variants_no_filter-Unnamed_12; pone.0233461.s002.xlsx-Homoplasmies_filtered-Unnamed_6
Caption: by mtDNA-server for all 20 tumour-normal sample pairs are presented in Table 1 of **S2 Table**  All variants identified by mtDNA-Server.(XLSX)  Click here for additional data file
Genes (13): MT-ATP6, MT-ATP8, MT-CO1, MT-CO2, MT-CO3, MT-CYB, MT-ND1, MT-ND2, MT-ND3, MT-ND4, MT-ND4L, MT-ND5, MT-ND6
